Paper: PMC9886283 (part 77 of 238)
Gene lists read by software from the paper's tables and supplementary files (Rummagene). Names were converted to human gene symbols, whatever the organism studied; row order is not kept.

Column: Table1.XLSX-target_module_dn_symbol-Unnamed_17
Caption: Click here for additional data file
Genes (2073): A2M AAR2 AARS1 ABCC3 ABCC6 ABCE1 ABCF3 ABHD18 ABHD4 ABITRAM ABL1 ACAN ACAT2 ACBD3 ACD ACKR3 ACLY ACOT7 ACOT9 ACOX2 ACTB ACTN2 ACTN4 ACVR1 ACVRL1 ADAM22 ADAM23 ADAMTS6 ADAMTSL3 ADAMTSL4 ADCY3 ADGRB3 ADGRF5 ADGRG6 ADGRL2 ADH5 ADI1 ADISSP ADK ADM ADO AFG3L2 AGFG2 AGK AGO1 AGO2 AGPAT4 AHDC1 AIMP2 AJAP1 AK2 AKAP5 AKAP7 AKAP9 AKR1B1 AKR7A2 AKT1 ALAS1 ALDH18A1 ALDH1A1 ALDH1B1 ALDH3A1 ALDH3A2 ALDH7A1 ALDOA ALG5 ALKBH1 ALMS1 ALOX12 ALOX5AP ALPK1 AMD1 AMDHD2 ANAPC15 ANG ANGEL2 ANGPT2 ANKRA2 ANKRD12 ANO2 ANXA2 ANXA4 ANXA5 ANXA7 AOC2 APBB3 APC2 APIP APOL3 APPBP2 APRT ARF5 ARF6 ARFIP2 ARHGAP1 ARHGAP32 ARHGEF16 ARHGEF9 ARID4B ARIH2 ARL15 ARL3 ARL4C ARL6IP1 ARL6IP4 ARL6IP5 ARMC8 ARMCX1 ARMCX4 ARMCX5 ARMCX6 ARMH3 ARNT2 ARPC1B ARPC2 ARPC3 ARPP19 ARPP21 ARRB1 ARSF ASB8 ASCC3 ASIC1 ASIC3 ASPM ASS1 ATF1 ATF4 ATF5 ATF6 ATF6B ATG3 ATG4A ATMIN ATOSB ATOX1 ATP11B ATP1B1 ATP2C1 ATP5F1E ATP5IF1 ATP5MC3 ATP5MF ATP5PD ATP6V0A1 ATP6V0B ATP6V1D ATP6V1E1 ATPAF2 ATRNL1 ATXN1 AURKA AURKAIP1 AURKB AVPR1A AXL B2M B3GALT2 B4GAT1 BAG3 BANF1 BAZ1A BBS9 BCAM BCAS2 BCAT1 BCHE BCL11A BCL6 BCL7B BCORL1 BDH1 BDH2 BECN1 BEND5 BET1L BFAR BHMT2 BID BIRC5 BLCAP BLM BLMH BLTP2 BMAL1 BMP5 BMS1 BMX BNC1 BNC2 BNIP3 BNIP3L BPHL BPTF BRD8 BRIX1 BRWD1 BTBD1 BTG2 BTRC BUB1 BUB3 BUD23 BZW1 C11orf24 C12orf43 C17orf75 C1D C1QBP C1QTNF1 C1orf50 C21orf91 C2CD2 C2CD5 C2orf68 C5orf15 CA2 CA4 CACNA1C CACNA1H CACNB1 CACNG3 CALU CALY CAMK1G CAMKK2 CAMKV CAMSAP2 CAND1 CAND2 CANT1 CAP1 CAPN11 CAPNS1 CAPZA2 CAPZB CASC3 CASP3 CASP4 CASP9 CASS4 CAST CBLC CBS CBX5 CBX7 CCDC106 CCDC134 CCDC28A CCDC57 CCDC69 CCDC85B CCDC86 CCDC92 CCL5 CCNA2 CCNB1 CCNB2 CCND1 CCND3 CCNF CCNI CCR5 CCT4 CCT5 CCT6A CCT7 CD151 CD163 CD200 CD28 CD2AP CD300A CD320 CD40 CD9 CDA CDC123 CDC20 CDC25A CDC25B CDC42SE1 CDC45 CDCA3 CDCA4 CDCA8 CDK1 CDK10 CDK14 CDK19 CDK2 CDK20 CDK2AP2 CDK3 CDK4 CDK5 CDK5R2 CDK7 CDKL1 CDKN1A CDKN3 CELSR1 CEMIP2 CENPA CENPF CENPN CEP170 CEP295 CEP55 CEP57 CERS2 CETN2 CETN3 CFAP46 CGGBP1 CGRRF1 CHAF1A CHCHD3 CHERP CHGB CHKA CHML CHMP2A CHMP4A CHMP7 CHP2 CHSY1 CIAO3 CIC CIDEC CIRBP CISD1 CKAP4 CKAP5 CKS2 CLASP2 CLCN6 CLDN3 CLEC16A CLIC1 CLIC2 CLIC4 CLINT1 CLMN CLN6 CLNS1A CLP1 CLPB CLPP CLSTN1 CLTB CLTC CMPK1 CNDP2 CNNM1 CNNM2 CNTN2 COA1 COA3 COASY COG2 COG4 COL5A3 COMMD10 COMMD4 COPB2 COPS4 COPS7A COPZ2 COQ6 CORO1B CORO2A COTL1 COX5A COX6A1 COX8A CPE CPLANE1 CPNE3 CPSF1 CPSF4 CRABP2 CREG1 CREM CRHBP CRIP2 CRIPT CRK CRTAP CRTC1 CRYZ CS CSDC2 CSF1 CSGALNACT2 CSK CSNK1A1 CSPP1 CSRP1 CSTB CSTF2T CTBP2 CTDNEP1 CTDP1 CTDSPL CTLA4 CTNNAL1 CTNND1 CTNS CTPS1 CTR9 CTSF CTSL CTSW CTTN CUEDC2 CUL9 CUTA CUTC CUX2 CX3CR1 CXCL8 CYC1 CYCS CYLD CYP3A4 CYP51A1 CYP7B1 CYTH4 DAAM2 DAG1 DAGLA DARS1 DAZAP1 DBF4 DBN1 DBR1 DCAF10 DCK DCLRE1A DCLRE1B DCTD DCTN4 DCXR DDA1 DDAH1 DDIT4 DDOST DDX1 DDX39A DDX42 DDX43 DDX46 DDX52 DECR1 DEK DENND1B DENND2A DENND6B DEPDC5 DHRS7 DHX15 DHX29 DIMT1 DIP2C DIPK1A DKC1 DLD DLGAP5 DLK1 DMXL2 DNAI4 DNAJA3 DNAJB1 DNAJB5 DNAJB9 DNAJC10 DNAJC11 DNASE2 DNM1L DNM2 DNMBP DNMT3A DNPEP DNTTIP2 DOCK4 DOCK9 DOK3 DOLK DOP1B DPEP2 DPH2 DPM1 DPM2 DPP4 DPYSL2 DRAP1 DRG1 DSCC1 DSG2 DSTYK DTL DTX3 DTYMK DUSP3 DUT DYM DYNC1LI1 DYNC2H1 DYRK2 EBNA1BP2 EBP ECHS1 ECI2 ECPAS EDAR EDEM1 EDNRA EDNRB EED EEF1A1 EEF1A2 EEF1AKMT3 EFCAB11 EFCAB14 EFCC1 EFNA4 EFNB3 EFR3B EGFL6 EGLN3 EGR4 EHBP1 EHD2 EIF1 EIF2B5 EIF2S2 EIF3K EIF3M EIF4A1 EIF4EBP1 EIF4G3 EIF4H EIF5 ELAC2 ELAPOR1 ELAVL1 ELF4 ELK1 ELK4 ELOB ELOVL6 ELP1 ELP5 EMC6 EMILIN1 EML1 EML2 ENAH ENDOG ENO1 ENOPH1 ENTREP2 ENY2 EPB41L2 EPB41L5 EPHB3 EPHX1 EPHX2 EPN3 EPRS1 EPS15 ERAP2 ERBB2 ERBB4 ERG ERG28 ERI3 ERN1 ERP29 ESD ETFB ETS1 EXOC3 EXOSC9 EXPH5 EXT1 EZH2 EZR F2R F3 FABP5 FAM107A FAM114A1 FAM124B FAM131B FAM20B FAM216A FANCG FARSA FAT1 FAT2 FAXDC2 FBL FBP1 FBXL2 FBXO2 FBXO38 FBXO41 FBXO7 FCER1G FCGR2A FCGR2B FDFT1 FEZ1 FGD2 FGF12 FGF14 FGFR1 FH FHIT FHL2 FHL3 FIG4 FJX1 FKBP15 FKBP3 FKBP4 FLOT1 FLT1 FMO4 FNBP1L FNBP4 FOSL1 FOXC2 FOXD2 FOXJ2 FOXN1 FOXO3 FOXO4 FOXRED2 FPR3 FRS2 FSTL1 FUBP1 FUT1 FXN FXR2 FXYD5 FXYD6 FZR1 G3BP1 GABARAPL1 GABBR1 GABPB1 GABRA4 GABRA5 GABRD GAD2 GAGE1 GALE GALNS GAPVD1 GAS2L1 GAS6 GATA3 GATAD2A GBP2 GCHFR GDAP1 GDF15 GDPD3 GFPT1 GFUS GGA3 GGNBP2 GID8 GIPC1 GJA1 GLOD4 GLRX3 GLRX5 GMFG GNAI2 GNAS GNAZ GNB2 GNB5 GNE GNG11 GNG13 GNG3 GNG5 GNPDA1 GNS GOLGA3 GOLGA5 GOLT1B GPAA1 GPATCH2L GPD1L GPER1 GPNMB GPR135 GPR157 GPR162 GPRC5A GPRIN2 GRAMD1C GRAMD2B GRB7 GRIA4 GRIK1 GRIN1 GRN GSAP GSE1 GSK3A GSN GSS GSTM4 GSTZ1 GTF2A2 GTF2E2 GTPBP8 GTSE1 GYG2 GYPC H1-10 H2AC8 H2AZ1 H2BC12 H2BC9 H3-3B HADH HAS1 HAT1 HAUS4 HBP1 HCFC1R1 HCN2 HDAC1 HDAC2 HDAC5 HDAC6 HDDC2 HDGFL3 HEATR1 HECTD3 HEMK1 HEMK2 HES2 HGH1 HGS HIBCH HIC1 HIF1A HILPDA HINFP HIP1R HJURP HK3 HMBS HMG20B HMGB2 HMGCS1 HMGN1 HMGN2 HMGN3 HMMR HMOX1 HNRNPA1 HNRNPDL HNRNPH1 HNRNPR HNRNPUL1 HOXA10 HOXB2 HOXC10 HOXC11 HOXC13 HPF1 HPS1 HPSE HS1BP3 HSD17B10 HSF1 HSP90AA1 HSPA1A HSPA4 HSPA8 HSPB1 HSPB3 HSPD1 HTATSF1 HTN3 HYOU1 IARS1 IARS2 ICAM2 ICAM3 ICMT ICOSLG IDE IDH1 IDI1 IDS IER3 IER5 IFI16 IFIH1 IFRD2 IFT52 IGF2R IGFBP6 IGSF3 IL11 IL15RA IL17RC IL18RAP IL24 IL27RA IL32 IL3RA ILK IMP3 INA ING1 INHBA INO80B INPP5K INTS3 INTS5 INTS7 INTS8 IQCB1 IQGAP1 IRAG2 IRAK1 IRF9 IRX4 ISCA1 IST1 ITGA3 ITGA5 ITGAE ITGAX ITGB3BP ITGB5 ITIH3 ITPR3 JADE1 JAG1 JAK3 JCAD JHY JMJD4 JMJD6 JPT1 JUN KANSL1L KANSL2 KARS1 KAT2B KAT7 KATNIP KCNAB1 KCNAB3 KCNB1 KCNC1 KCNH2 KCNIP2 KCNJ2 KCNK3 KCNMB3 KCNN3 KCTD13 KCTD15 KCTD20 KCTD9 KDELR2 KDM1A KDM2A KEAP1 KERA KHDC4 KHSRP KIAA0513 KIDINS220 KIF14 KIF17 KIF18B KIF20A KIF20B KIF23 KIF2C KIF4A KIFBP KIRREL1 KITLG KLC2 KLF8 KLHDC2 KLHL2 KLHL25 KLHL26 KLHL9 KLRB1 KMO KNOP1 KPNA4 KPNA5 KREMEN2 KRT10 KRT18 KRT31 KRT32 KRT37 KRT7 KTN1 L3MBTL1 LACTB2 LAGE3 LAIR1 LANCL1 LAP3 LAPTM4B LBR LDHB LDLR LDLRAD4 LDOC1 LFNG LGALS4 LGALS8 LGI1 LGMN LHCGR LIG1 LILRB2 LIMS2 LINS1 LMNB2 LPAR3 LPAR6 LPGAT1 LRBA LRCH3 LRCH4 LRIG2 LRP10 LRP3 LRPAP1 LRRC23 LRRC41 LRRC49 LRRC59 LRRK1 LSM2 LSM3 LSM5 LSM7 LSS LTB LY6D LY86 LYPLA1 LYRM1 LYRM2 M6PR MACROD1 MADCAM1 MAGED2 MAGI2 MAGOHB MAK16 MAN1A1 MANBA MAP1S MAP2K7 MAP3K13 MAP3K4 MAP3K7 MAP9 MAPK11 MAPKAPK2 MAPKAPK5 MAPRE3 MAT2A MAT2B MAVS MBD2 MBNL1 MBOAT7 MBTPS1 MC4R MCF2 MCM10 MCM3 MCM4 MCM5 MCOLN3 MCPH1 MDH1 MDM2 ME1 MECP2 MECR MED14 MED6 MEIS2 MELK MEN1 MEST METTL1 METTL25B METTL5 MFF MFN2 MGAT2 MGMT MGST3 MICB MICU1 MIF MILR1 MINDY2 MKI67 MKRN1 MKRN2 MLANA MLF1 MLF2 MLH3 MMP2 MNS1 MOB1A MOB3B MOCS1 MON1B MORC3 MOSPD3 MOXD1 MPC2 MPDU1 MPI MPPE1 MPST MPZL1 MRM3 MRPL11 MRPL12 MRPL17 MRPL19 MRPL24 MRPL33 MRPL39 MRPL58 MRPS12 MRPS16 MRPS18B MRPS2 MRPS27 MRPS28 MRPS33 MRPS35 MRPS7 MRTFB MS4A1 MS4A2 MSMO1 MSN MT1X MTCH2 MTERF1 MTERF4 MTFR1 MTG1 MTHFD2 MTOR MTPAP MTRF1 MUC1 MUTYH MVB12B MYC MYCBP MYCBP2 MYH7B MYH9 MYO10 MYO1D MYOM2 MYRIP MYT1 N4BP2L1 NAGA NAIP NAP1L1 NAP1L4 NCAPD2 NCAPG NCAPG2 NCOA3 NDC1 NDEL1 NDRG4 NDUFA1 NDUFA9 NDUFB1 NDUFC1 NDUFS3 NDUFV1 NDUFV2 NEB NECTIN2 NEK1 NENF NES NET1 NEU3 NFE2L2 NFKBIB NFU1 NFX1 NHERF1 NHP2 NIPSNAP1 NIPSNAP3B NKAPD1 NKX2-2 NLE1 NLGN3 NLRP2 NLRP3 NME4 NMRK1 NMT2 NNMT NNT NOL11 NOL8 NOL9 NOLC1 NOP16 NOP2 NOP56 NOSIP NOTCH1 NPC1 NPDC1 NPEPL1 NPEPPS NPIPA1 NPTN NPTX1 NPTX2 NPY NQO1 NR2F2 NR2F6 NR6A1 NRG2 NRIP1 NSDHL NSMCE4A NT5C NT5DC2 NTAN1 NUCB1 NUCKS1 NUDC NUDCD3 NUDT1 NUP153 NUP188 NUP43 NUP62 NUP85 NUP88 NUP93 NVL NXF3 NXN NXPH3 NXPH4 NYNRIN OAZ1 OCA2 ODR4 OGDHL OGFR OGT OMD OPTN OR10H3 OR12D2 ORM1 OSBPL10 OSBPL3 OSGIN1 OSTM1 OTUD3 OXA1L OXSR1 P2RX5 P3H1 P3H2 P3H4 P4HA2 P4HB PA2G4 PACRG PADI2 PAF1 PAFAH1B1 PAFAH1B3 PAICS PAIP2B PAK4 PALS1 PAPSS2 PAQR4 PARN PARP1 PARP2 PARP4 PAXBP1 PBK PBLD PBX1 PBXIP1 PCBD1 PCCA PCCB PCDH12 PCDH17 PCDHA9 PCDHB11 PCDHGA3 PCGF2 PCGF3 PCLAF PCM1 PCMT1 PCNA PCYOX1L PCYT1A PCYT2 PDCD1LG2 PDCD2 PDCD6IP PDE4DIP PDE6B PDE9A PDHX PDIA4 PDIA6 PDLIM1 PDPR PDS5A PDSS1 PEA15 PEG10 PELI1 PER3 PEX14 PEX3 PFAS PFKM PFKP PFN1 PFN2 PGAM1 PGM5 PGRMC1 PGRMC2 PHF2 PHGDH PHKA2 PHKB PHLDA2 PI4K2A PI4KB PIAS4 PIDD1 PIGP PIK3C2G PIK3CA PILRA PIP4K2B PITRM1 PJA2 PKIA PKMYT1 PKP2 PLA2G4A PLA2G7 PLAGL2 PLCH1 PLCL1 PLEKHA1 PLEKHA6 PLEKHF1 PLEKHG6 PLEKHH3 PLEKHM1 PLEKHM2 PLEKHO2 PLIN2 PLK1 PLOD1 PLOD3 PLP2 PLPP2 PLS1 PLVAP PLXNB1 PMAIP1 PMF1 PMP22 PNP PNPLA2 PNRC1 POLA2 POLD1 POLD4 POLE2 POLE3 POLL POLR1C POLR2D POLR2I POLR2L POLR3C POP4 POP5 POU2F1 POU6F1 PPA1 PPFIA2 PPIE PPIF PPIH PPL PPM1B PPM1G PPP1CA PPP1CB PPP1CC PPP1R3A PPP1R7 PPP2R1B PPP2R2A PPP2R3A PPP2R3C PPP2R5A PPP2R5E PRAF2 PRC1 PRDM13 PRDM2 PRDX1 PRDX3 PRDX4 PRELP PRICKLE3 PRKAB2 PRKACA PRKCD PRKCSH PRKX PRMT1 PRMT5 PRPF3 PRPF4 PRPH2 PRPS1 PRR7 PRRC2B PRRG2 PRSS16 PRSS21 PRUNE1 PRUNE2 PSAT1 PSIP1 PSMA3 PSMA4 PSMA7 PSMB1 PSMB2 PSMB3 PSMB5 PSMB6 PSMB7 PSMC2 PSMD1 PSMD10 PSMD13 PSMD14 PSMD2 PSMD3 PSMD4 PSMD7 PSMD8 PSMD9 PSME1 PSME2 PSMG1 PSMG2 PSTPIP2 PTAFR PTBP2 PTBP3 PTEN PTGES2 PTGIR PTK2 PTPN1 PTPN12 PTPN18 PTPN2 PTPN7 PTPRF PTPRH PTPRK PTPRN2 PTPRO PTPRR PTTG1 PUF60 PUM3 PUS7 PWP1 PWP2 PXDN PXMP2 PYCR1 PYGB PYGL QRSL1 QTRT2 R3HCC1L RAB11A RAB11FIP1 RAB11FIP2 RAB25 RAB33B RAB4B RAB5C RABAC1 RABIF RACGAP1 RACK1 RAD1 RAD23A RAD51AP1 RAD51C RAE1 RAF1 RAI14 RALA RALB RALYL RAN RANBP1 RAP2B RAPGEF4 RAPGEFL1 RARRES2 RASA4 RASAL2 RASGRF1 RASSF2 RBCK1 RBL1 RBM10 RBM14 RBM22 RBM23 RBM28 RBM41 RDH11 RECQL5 REEP5 RELB RENBP RER1 RERE RFC3 RFK RFNG RFPL2 RFTN1 RFXANK RGCC RGL2 RGS17 RHBDF2 RHBDL1 RHOA RHOH RIMS2 RIMS3 RIPK1 RLN2 RMC1 RNASE1 RNASEH2A RND3 RNF10 RNF220 RNF31 RNF40 RNF8 RNH1 RNMT RNPS1 ROBO3 ROR2 RPA1 RPA2 RPA3 RPIA RPL11 RPL13A RPL26L1 RPL35A RPL36AL RPL37 RPL37A RPL41 RPLP1 RPLP2 RPN1 RPP30 RPP40 RPS12 RPS13 RPS15A RPS19 RPS2 RPS29 RPS4Y1 RPS5 RPS6KA1 RRAGD RRAS RRP1 RRP1B RRP8 RSAD1 RSPH14 RSU1 RTCB RTL8A RTN2 RTN3 RTN4 RUNDC3B RUNX1T1 RUVBL1 RUVBL2 RWDD1 RWDD2B RXYLT1 S100A10 S100A6 S1PR1 S1PR4 SACM1L SAMD14 SAP18 SAP30BP SAV1 SCAF8 SCAMP2 SCAND1 SCARB1 SCARF1 SCCPDH SCD SCGB1D2 SCN1A SCN3A SCNM1 SCUBE2 SDC1 SDC3 SDHB SDR39U1 SEC11A SEC16A SEC22A SEC61B SEMA3G SEMA6A SENP7 SERINC3 SERINC5 SERPINB13 SERPINE1 SETDB1 SF3A3 SF3B3 SF3B5 SFN SFPQ SFRP5 SH2D1A SH3BP5 SH3GL3 SHB SHOX2 SHTN1 SIAH1 SIRT5 SKIC8 SLC11A1 SLC11A2 SLC12A2 SLC12A9 SLC13A3 SLC14A1 SLC15A1 SLC16A2 SLC16A5 SLC20A1 SLC22A5 SLC25A1 SLC25A10 SLC25A11 SLC25A13 SLC25A20 SLC25A23 SLC25A32 SLC25A38 SLC25A4 SLC25A46 SLC2A1 SLC2A6 SLC30A5 SLC30A9 SLC31A1 SLC31A2 SLC34A2 SLC35B1 SLC35F2 SLC37A4 SLC38A10 SLC38A7 SLC47A1 SLC4A4 SLC4A7 SLC52A1 SLC67A2 SLC6A8 SLC7A6 SLC9A2 SLC9A7 SLCO1A2 SLCO3A1 SLFN12 SLIRP SMARCC1 SMARCD2 SMARCE1 SMC1A SMC4 SMCO4 SMG1 SMG5 SMG8 SMS SMU1 SNAPC3 SNF8 SNRNP200 SNRPA SNRPB SNRPD1 SNRPE SNRPF SNW1 SNX1 SNX13 SNX24 SNX3 SNX6 SNX7 SOCS6 SORBS1 SORCS3 SOS1 SOWAHC SOX12 SOX13 SOX4 SP100 SP2 SPAG1 SPAG16 SPAG7 SPARC SPARCL1 SPATA20 SPATA7 SPC25 SPCS1 SPDL1 SPEG SPI1 SPIDR SPINT1 SPN SPOCK3 SPON1 SPON2 SPRED2 SPRY1 SPRYD7 SPSB1 SPSB3 SPTBN1 SPTBN4 SQOR SQSTM1 SREBF1 SRGAP3 SRM SRP54 SRPK2 SRPRA SRRM1 SRRM2 SRSF3 SRSF5 SS18L2 SSPN SSR4 SSRP1 SSX7 ST14 ST3GAL2 ST6GAL1 ST7 ST8SIA5 STAB1 STAG1 STAM STAMBP STARD3 STAU1 STK3 STMN1 STMN4 STOML2 STON1 STUB1 STX11 STX12 STX16 STX3 STX8 SULT1A1 SUMO3 SUOX SUPT16H SUPV3L1 SURF1 SURF2 SUSD6 SUV39H1 SUZ12 SV2A SYPL1 SYT11 TACC3 TACO1 TAF1 TAF12 TAF1A TAF1B TAF1C TAF4B TANK TAOK2 TAOK3 TARBP2 TAS2R16 TATDN2 TBC1D5 TBCB TBP TBPL1 TCEA2 TCEAL4 TCERG1 TCF3 TCF4 TCF7L1 TCN1 TDG TDRD7 TECR TEFM TEK TENT4A TERF2IP TES TESK1 TEX261 TFAP2A TFDP1 TFEC TFPI2 TGFB2 TGIF1 TGIF2 TGM3 THAP10 THAP11 THAP3 THBS3 THEMIS2 THRA TIA1 TIAL1 TIE1 TIMM13 TIMM17A TIMM17B TIMM23 TIMM9 TIMP1 TIPARP TJAP1 TK1 TKT TLCD3A TLE1 TLK1 TLK2 TM9SF2 TM9SF3 TMA16 TMCC2 TMCO1 TMED10 TMEFF1 TMEM109 TMEM115 TMEM14A TMEM223 TMEM230 TMEM40 TMEM45A TMEM50A TMEM53 TMEM59 TMEM94 TMEM97 TMPO TMUB2 TMX1 TNFAIP1 TNFRSF10B TNFRSF1B TNFRSF9 TNFSF10 TNIP1 TNIP2 TNNI3 TNS1 TOM1 TOMM34 TOMM70 TOP2A TOP2B TOP3B TOR1A TP53 TP53BP1 TP53BP2 TP63 TP73 TPI1 TPM1 TPP1 TPSB2 TPST2 TPX2 TRAF2 TRAK2 TRAM2 TRAPPC3 TREM2 TRIB1 TRIB3 TRIM13 TRIM2 TRIM28 TRIM32 TRIM62 TRIM68 TRIP11 TRIP13 TRMT61A TRNAU1AP TRO TSC2 TSC22D1 TSFM TSKU TSNAXIP1 TSPAN14 TSPAN3 TSPAN4 TSPAN6 TSR1 TTC1 TTC28 TTC39A TTF2 TTK TTLL1 TTLL5 TUBA1A TUBB TUBB4A TUBB6 TUBD1 TUFM TUG1 TWF2 TXLNA TXNDC9 TYMS UBA52 UBB UBE2C UBE2K UBE2L6 UBE2S UBE2W UBE2Z UBE3C UBFD1 UBN1 UBR5 UBXN1 UBXN6 UCHL5 UCK2 UCN UCP3 UFD1 UFM1 UFSP2 UGDH UGGT2 UMPS UNG UQCR10 UQCRC1 UQCRQ URM1 USF2 USP1 USP22 USP48 USP7 UTP11 UTP18 VAPA VAPB VAT1 VAV2 VDAC1 VEGFA VGLL4 VIP VIPAS39 VPS28 VPS33B VPS37C VPS41 VPS72 VRK1 VTI1B VWA1 VWA8 WAC WASF2 WASHC4 WASHC5 WBP4 WDHD1 WDR1 WDR11 WDR13 WDR25 WDR3 WDTC1 WIPF2 WIZ WNT5B WNT7A WSB1 WSB2 WWP2 XBP1 XCL1 XRCC1 XRCC5 YARS1 YES1 YKT6 YME1L1 YPEL5 YWHAZ ZBTB17 ZBTB48 ZBTB7B ZC3H3 ZC3HAV1 ZDHHC14 ZDHHC6 ZFAND6 ZFP2 ZFP36 ZFP36L2 ZFP69B ZFPL1 ZKSCAN1 ZKSCAN4 ZKSCAN7 ZKSCAN8 ZMAT5 ZMYM1 ZNF136 ZNF146 ZNF154 ZNF16 ZNF215 ZNF22 ZNF225 ZNF250 ZNF254 ZNF273 ZNF277 ZNF34 ZNF343 ZNF385D ZNF391 ZNF395 ZNF415 ZNF423 ZNF440 ZNF451 ZNF460 ZNF506 ZNF557 ZNF562 ZNF669 ZNF706 ZNF771 ZNF862 ZNHIT3 ZSWIM8 ZWINT ZXDC

Column: Table1.XLSX-target_module_dn_symbol-Unnamed_18
Caption: Click here for additional data file
Genes (2052): A2M AADAC AAR2 AARS1 ABCA7 ABCC9 ABCF1 ABCF3 ABHD4 ABL1 ABRAXAS2 ACAA2 ACAD10 ACADVL ACAT2 ACLY ACOT9 ACSBG1 ACSF2 ACTC1 ACTG2 ACTL6B ACTR2 ACYP1 ACYP2 ADAT1 ADCY1 ADCY9 ADGRG1 ADH1A ADH1C ADH5 ADI1 ADISSP ADK ADM2 ADNP ADO ADSL AGO1 AGPAT4 AGTR1 AIM2 AIMP2 AJAP1 AK2 AKAP1 AKAP6 AKR1B1 AKR7A2 AKR7A3 AKT1 ALAS1 ALDH1A1 ALDH3A2 ALDH6A1 ALDH7A1 ALDOA ALKBH1 ALOX12 ALOX5AP ALOXE3 AMBRA1 AMD1 AMIGO2 ANAPC1 ANAPC15 ANAPC5 ANG ANGPTL7 ANKMY1 ANKRD11 ANKRD36 ANKRD46 ANKRD49 ANP32A ANP32B ANP32E ANXA11 ANXA3 ANXA4 ANXA5 ANXA7 AOC2 AP1M2 AP2M1 AP2S1 AP3B1 AP5M1 APAF1 APC2 APEX1 APIP APLNR APOOL APPBP2 ARAF ARAP3 AREL1 ARF4 ARFGEF2 ARFIP2 ARG2 ARHGAP1 ARHGAP35 ARHGAP4 ARHGAP44 ARHGEF10 ARHGEF10L ARHGEF7 ARHGEF9 ARID4B ARIH1 ARK2N ARL2 ARL2BP ARL4C ARL6IP1 ARMCX3 ARMCX5 ARMCX6 ARMH3 ARNT ARNT2 ARPC3 ARPC5 ARPP19 ASCC3 ASF1B ASIC3 ASL ASPH ASPM ASXL2 ATF1 ATF5 ATF6 ATM ATMIN ATOX1 ATP1B1 ATP1B3 ATP5F1A ATP5F1D ATP5F1E ATP5MC1 ATP5MC2 ATP5MC3 ATP6V0E1 ATP6V0E2 ATP6V1C1 ATP6V1D ATP6V1E1 ATP6V1G1 ATPAF2 ATXN10 ATXN7L3B AURKB AVPI1 AXL B4GAT1 BACE1 BAG3 BANF1 BAZ2A BBS9 BCAM BCAS2 BCCIP BCL2L11 BCL2L14 BCL2L2 BECN1 BET1L BHMT2 BIN1 BIN3 BIRC5 BLCAP BLMH BLVRA BLVRB BLZF1 BMAL2 BMPR2 BMS1 BNIP3 BNIP3L BPHL BRCA2 BRD3 BRD8 BRSK2 BSDC1 BTBD2 BTD BTG2 BTG3 BUB1 BUB1B BZW1 C11orf58 C14orf132 C2CD5 C3 C9orf78 CA12 CA6 CA9 CAB39 CACNA1A CACNA1C CACNG2 CACNG4 CALU CAMKK2 CAMSAP2 CANT1 CAPN11 CAPNS1 CARD9 CASC3 CASK CASP3 CASP5 CASP7 CASQ1 CAST CAVIN1 CBFB CBR1 CBX5 CCDC121 CCDC134 CCDC186 CCDC28A CCDC85B CCDC86 CCHCR1 CCK CCL13 CCL8 CCN4 CCNA2 CCNB1IP1 CCNB2 CCND1 CCNF CCNH CCNI CCPG1 CCR5 CCRL2 CCSER2 CCT5 CCT6B CCT7 CD151 CD3D CD47 CD5 CD68 CD81 CD9 CD93 CDC20 CDC23 CDC25A CDC25B CDC37L1 CDC40 CDC42 CDC42EP1 CDC45 CDC5L CDC6 CDCA3 CDCA4 CDH19 CDHR1 CDK1 CDK19 CDK2 CDK4 CDK7 CDK8 CDKN1A CDKN3 CDON CDT1 CEBPB CEBPG CEMIP2 CEND1 CENPA CENPB CENPF CENPU CEP162 CEP290 CES2 CETN3 CFAP44 CFAP74 CHAC1 CHD1L CHD5 CHERP CHL1 CHMP1B CHMP3 CHMP4A CHSY1 CIAPIN1 CIRBP CISD1 CKAP4 CKMT2 CKS1B CKS2 CLCN6 CLEC2B CLEC5A CLGN CLIC2 CLIC4 CLPTM1 CLSTN1 CLTB CLTC CMA1 CMAS CMC2 CMPK1 CMTM6 CNDP2 CNIH4 CNOT1 CNR2 CNTN1 CNTN2 CNTNAP2 COG2 COG4 COL1A2 COL21A1 COL9A2 COLQ COMMD8 COMMD9 COPE COPS6 COPZ1 COPZ2 COQ4 COQ9 CORO2B COTL1 COX15 COX6A1 COX7A1 COX7C COX8A COXFA4L2 CPNE1 CPNE3 CPNE6 CPSF4 CPSF6 CPT1A CRB1 CREG1 CRK CROCC CRTAP CRY1 CRYBG3 CRYM CRYZ CSDC2 CSE1L CSF2RA CSK CSNK1A1 CSNK2A2 CSPG4 CSRNP2 CSRP1 CSTB CTBP1 CTC1 CTCF CTF1 CTLA4 CTNNAL1 CTNND1 CTNS CTSB CTSL CUL9 CUX2 CXCL6 CYB5R3 CYC1 CYCS CYP11A1 CYP27B1 CYP2C9 CYP4B1 CYP51A1 CYP7A1 CYTH1 CYTH3 CZIB DAG1 DAGLA DAPP1 DARS1 DAZAP1 DAZAP2 DBF4 DCAF1 DCAF16 DCAF17 DCAF4 DCHS1 DCK DCLK2 DCPS DCTD DCUN1D1 DCUN1D2 DCX DDAH1 DDN DDX10 DDX3X DECR1 DEGS1 DENND1B DENND4A DEPDC5 DERA DFFA DGKQ DGUOK DHDDS DHX15 DHX29 DHX58 DHX8 DHX9 DIP2A DIPK1A DIPK2B DIRAS2 DLD DLGAP1 DLGAP5 DLX5 DMPK DNAH7 DNAJA3 DNAJB1 DNAJB6 DNAJB9 DNAJC16 DNAJC9 DNM1 DNMT1 DOCK4 DOHH DOK2 DOK3 DPEP1 DPF1 DPH2 DPH5 DPP4 DPP8 DPY19L4 DPYD DPYSL2 DRAP1 DRC11 DRC8 DRG1 DSC3 DSCC1 DSP DTWD1 DTYMK DUSP14 DUSP26 DUSP3 DUSP6 DVL1 DYNC1I2 DYNC2I1 DYNLT1 DYNLT3 DYRK1B DYSF DZANK1 EBNA1BP2 EBP ECH1 ECHDC2 ECHS1 ECI1 ECI2 ECSIT EDN1 EEF1A2 EEF1D EFNA1 EFR3B EHD2 EHMT2 EIF1 EIF3E EIF4A2 EIF4EBP1 EIF4G3 EIF5 EIF5A2 EIF6 ELAC2 ELK3 ELK4 ELMO3 ELOVL6 ELP5 ELSPBP1 EMC8 EMILIN1 EMP1 EMP3 EMSY ENDOG ENO1 ENOPH1 ENOX1 ENOX2 ENTPD1 ENTPD6 EPAS1 EPB41L2 EPHB1 EPRS1 EPS15L1 EPS8 ERAL1 ERCC6L ERH ERO1A ERO1B ESD ESPL1 ETF1 ETFB ETHE1 ETV1 EVL EWSR1 EXOC1 EXOSC2 EXOSC7 EXOSC8 EXT1 EYA3 EZH2 FABP3 FABP5 FADS1 FAHD2A FAIM FAM114A1 FAM114A2 FAM120A FAM13B FAM149B1 FAM216A FAM50A FAP FASN FAT1 FAU FBL FBLN1 FBN2 FBXL18 FBXO21 FBXO41 FBXO42 FBXO5 FCER1G FCGBP FCGR2B FCGR2C FDFT1 FDPS FECH FEM1B FEN1 FEZ1 FFAR3 FGD2 FHL2 FILIP1L FIS1 FKBP1A FKBP3 FKBP4 FKBP5 FKRP FLOT2 FMO3 FMOD FN1 FNBP1L FOLR3 FOXC2 FOXD2 FOXJ1 FOXM1 FOXO3 FPGS FPR3 FRAT1 FRMPD1 FRZB FST FTL FUT1 FXYD7 FZD1 G3BP1 G3BP2 G6PD GAB1 GABARAPL2 GABRG3 GADD45A GAL GAL3ST1 GAL3ST4 GALE GALK2 GALNT12 GALNT14 GAN GAS6 GATA6 GATD3 GCA GCDH GCKR GDAP1L1 GDF15 GDPD3 GEM GEMIN2 GET1 GFUS GGCT GHITM GINS1 GINS2 GIPC1 GJC1 GJC2 GLA GLB1 GLOD4 GLRB GLRX GLRX3 GLRX5 GLT8D2 GLTP GLYR1 GMCL1 GMDS GMFB GMNN GNA11 GNA13 GNAI2 GNAS GNB1 GNB5 GNG10 GNPDA1 GNRH1 GOLGA4 GOLGA7 GOLGB1 GOLT1B GOT2 GPAA1 GPATCH2L GPATCH3 GPN3 GPNMB GPR137 GPR143 GPR87 GPRC5A GPT GPX2 GRB10 GRB7 GRHL2 GRIK2 GRIN1 GRK3 GRPEL1 GRSF1 GRWD1 GSS GSTK1 GSTM4 GTF2A2 GTF2B GTF2E1 GTF2E2 GTF2H5 GTF2IRD1 GTF3C5 GTPBP4 GTPBP8 GTSE1 GUK1 GUSB GZMH GZMK H1-2 H2AC6 H2AC8 H2AX H2AZ1 H2BC12 H2BC21 H6PD HACD2 HADH HAPLN1 HAS1 HAT1 HAUS5 HDAC2 HDAC5 HDGFL3 HECTD3 HES2 HIBCH HIC1 HIF1A HIPK1 HIRIP3 HJURP HLA-C HLF HLTF HMG20B HMGB1 HMGB2 HMGCS1 HMGN4 HMMR HMOX1 HNRNPA2B1 HNRNPA3 HNRNPAB HNRNPD HNRNPDL HNRNPH1 HNRNPH3 HNRNPU HNRNPUL1 HOOK2 HOXA11 HOXB2 HOXB7 HOXB9 HOXD9 HPCA HPF1 HPRT1 HPS1 HRH3 HS2ST1 HS3ST3A1 HSD17B10 HSD17B11 HSD17B6 HSF1 HSF2 HSP90AA1 HSP90AB1 HSPA4 HSPA5 HSPA8 HSPA9 HSPB1 HSPB6 HSPD1 HSPE1 HTATSF1 HTT HYAL1 IARS2 IBTK ICAM4 ICAM5 ICMT IDH1 IDH3A IDI1 IDUA IER3 IFI16 IFRD2 IFT25 IFT52 IGF1R IGF2BP2 IGF2R IGFBP4 IGSF9B IKZF1 IKZF5 IL15RA IL23A IL27RA IL32 IL36R IL36RN IL3RA ILK ILRUN IMMT IMP3 INO80B INPP5D INSIG1 INSIG2 INTS1 INTS3 IP6K2 IQGAP1 IQSEC2 IQSEC3 IRAK1 IRF5 IRF6 IRF9 ITCH ITGA8 ITGAE ITGB1 ITGB1BP1 ITGB1BP2 ITGB2 ITGB5 ITPKA ITPKB ITPR3 IZUMO4 JADE2 JAG1 JARID2 JMJD4 JMJD6 KALRN KANSL2 KARS1 KAT6A KAT7 KAZALD1 KCMF1 KCNC1 KCNC4 KCNH6 KCNJ2 KCNJ8 KCNK3 KCNK5 KCNMA1 KCNN3 KCNQ2 KCNV1 KCTD14 KCTD5 KDELR2 KDELR3 KDM1A KDM2A KDM3A KDM3B KEAP1 KHDC4 KHDRBS1 KIAA0040 KIF11 KIF13B KIF18B KIF20A KIF21B KIF22 KIF2C KIFBP KIRREL1 KL KLF8 KLHDC4 KLHL23 KLK7 KLRB1 KLRD1 KLRG1 KREMEN2 KRT10 KRT18 KRT2 KRT23 KRT6B KTN1 KYAT3 L3MBTL1 LAIR1 LAMA3 LAMB1 LAMB4 LAMC1 LAMTOR2 LAP3 LARS1 LBH LBR LCN2 LDHA LDHB LDLRAD4 LGALS1 LGALS4 LIG1 LILRA3 LILRA4 LIMS1 LIN37 LINS1 LIPA LMAN2 LMBR1L LMNB2 LPGAT1 LPIN1 LPXN LRIG2 LRP10 LRPAP1 LRRC20 LRRC23 LRRC41 LRRC42 LRRC59 LRRK1 LSM1 LSM14A LSM4 LSM5 LSM6 LSM8 LUC7L LYPLA1 LZTR1 MACF1 MAD2L1 MADCAM1 MAGED1 MAGI2 MAN1A1 MAN2B1 MAP2 MAP2K6 MAP2K7 MAP3K11 MAP3K3 MAP3K8 MAPK10 MAPK14 MAPK6 MAPK7 MAPK8IP2 MAPKAPK2 MAPKBP1 MAPRE3 MARCKSL1 MAST2 MAST3 MAT2A MAT2B MAU2 MAVS MBD4 MBNL1 MBOAT7 MBTD1 MBTPS1 MCCC1 MCFD2 MCM2 MCM3 MCM6 MCUR1 ME3 MED7 MEGF6 MEGF8 MEIS2 MEST METRN METTL13 METTL16 METTL22 MFF MFGE8 MFN1 MGAT1 MGAT2 MID2 MIER2 MIF MIIP MKI67 MKKS MKS1 MLANA MLEC MMP12 MMP28 MMUT MOCS1 MOCS2 MON1B MORC3 MPZL1 MRE11 MRPL11 MRPL12 MRPL19 MRPL22 MRPL23 MRPL28 MRPL4 MRPL48 MRPL58 MRPS11 MRPS16 MRPS2 MRPS31 MRPS33 MRPS34 MRPS35 MRPS7 MRTFA MSANTD2 MSMO1 MSN MSRB1 MSRB2 MTCH2 MTCL1 MTG1 MTHFD2 MTMR12 MVB12B MXRA5 MYBL2 MYC MYCBP MYL12A MYL4 MYO15B MYOT N4BP1 N4BP2L1 NAA35 NACAD NAGPA NALF1 NAMPT NAP1L1 NCAM1 NCAPD2 NCAPG NCAPH NCBP2 NCK2 NCKAP1 NCOA3 NCOA4 NCOA6 NCOR2 NDE1 NDOR1 NDUFA1 NDUFA3 NDUFA9 NDUFB1 NDUFS1 NDUFS2 NDUFS8 NEB NEBL NEK2 NEK9 NEMF NENF NES NET1 NF1 NFIB NFIC NFIL3 NFIX NFKBIL1 NHERF2 NHLH2 NHLRC2 NID1 NIF3L1 NIPBL NIPSNAP1 NIT1 NIT2 NKIRAS2 NLE1 NLRP2 NMT1 NMT2 NNT NOCT NOD1 NOL9 NOLC1 NONO NOP16 NOP56 NOSIP NOTCH1 NOTCH2 NOX4 NPC2 NPEPL1 NPM1 NPM3 NPTX2 NR0B2 NR2F2 NR2F6 NR4A2 NRBF2 NRBP1 NRDC NRG2 NRIP1 NRXN1 NRXN3 NSA2 NSFL1C NSMCE4A NT5DC2 NTAN1 NUCB2 NUDCD3 NUDT1 NUP107 NUP188 NUP62 NUP85 NUP88 NUP93 NUP98 NUSAP1 NVL NXPE3 NXPH4 NXT1 OBI1 OBSL1 OGN OLA1 OLFML1 OLFML2A OPCML OPTN OSBPL10 OSGEPL1 OSGIN1 OXA1L P2RX1 P2RY10 P3H4 P4HA2 P4HB PA2G4 PACC1 PAF1 PAFAH1B1 PAFAH1B3 PAICS PAK4 PANK3 PANK4 PAOX PAPOLA PAPSS2 PAQR4 PARD6A PARP1 PARP2 PARP8 PARVB PBX1 PBX3 PBXIP1 PCBD1 PCDHA9 PCGF2 PCK2 PCM1 PCMT1 PCNA PCSK2 PCSK5 PCSK7 PCYOX1L PCYT1A PDE4A PDE7B PDE8B PDGFC PDHB PDHX PDLIM1 PDPR PDS5A PDZRN4 PEX14 PEX16 PEX3 PFKL PFN1 PGAM1 PGAP1 PGM1 PGRMC1 PHB1 PHF1 PHF2 PHF3 PHGDH PHKA2 PHKB PHLDA2 PHYHIP PI4K2A PIGK PIGT PIK3C2B PIK3CA PIK3IP1 PIK3R4 PIN1 PIP4K2B PIR PITPNB PKIG PKN1 PLA2G15 PLA2G4A PLA2R1 PLAAT4 PLAG1 PLCD1 PLCH2 PLCL1 PLEK2 PLEKHA4 PLEKHA5 PLEKHA6 PLEKHF1 PLEKHG6 PLEKHM1 PLIN2 PLK4 PLP2 PLPBP PLPP2 PLPPR1 PLS1 PLSCR3 PLVAP PLXND1 PMEPA1 PMM2 PMP2 PMPCA PNKP PNMA2 PNO1 PNP PNPLA3 PNPLA4 POFUT2 POLDIP2 POLE2 POLR2A POLR2G POLR2I POLR2J POLR2K POLR2L POLR3D POLR3E POLR3G POLR3K POP4 POPDC2 POU3F3 PPA2 PPARD PPFIA3 PPID PPIE PPM1A PPM1G PPOX PPP1CA PPP1R12A PPP1R14B PPP1R37 PPP1R3A PPP1R8 PPP2R3A PPP2R3C PPP2R5A PPP2R5E PPP4R2 PPP6R2 PRC1 PRCP PRDX3 PRDX4 PRELID3A PRELP PRKACA PRKAG2 PRKCA PRKD2 PRKG1 PRKRIP1 PRMT2IP PROCR PRPF31 PRPF39 PRPF4 PRPF40A PRPF8 PRPS2 PRR16 PRR3 PRR36 PRSS23 PRSS53 PRUNE2 PSAP PSIP1 PSKH1 PSMA7 PSMB10 PSMB4 PSMB7 PSMB9 PSMC5 PSMC6 PSMD1 PSMD12 PSMD14 PSMD2 PSMD4 PSMD8 PSMD9 PSME1 PSME2 PSMF1 PSMG1 PSMG2 PSRC1 PTBP1 PTCH2 PTDSS1 PTGDS PTGES2 PTGES3 PTGIR PTGS1 PTK2B PTMS PTPA PTPN1 PTPN14 PTPN22 PTPN7 PTPRA PTPRC PTPRH PTPRK PTTG1 PUF60 PURA PUS3 PVR PWP1 PXDN PXMP2 PXN PYCR1 PYCR3 PYGO1 R3HCC1 R3HDM1 RAB11FIP5 RAB27B RAB2A RAB31 RABEP1 RABL3 RAC1 RACGAP1 RAD17 RAD51AP1 RAD52 RAD54L RAD9A RAE1 RAI14 RANBP10 RAPGEF3 RAPGEF4 RAPGEFL1 RARG RASL12 RB1CC1 RBKS RBM15B RBM34 RBM41 RBM42 RBM47 RBM4B RBM6 RBMS2 RCBTB2 RCN1 RDH5 RDX RECK RECQL REEP4 REEP5 RENBP REST RETREG2 RETREG3 RFC2 RFC3 RFC4 RFK RFNG RFTN1 RFX3 RFXANK RGCC RGL1 RGL2 RGP1 RGS1 RHOA RHOC RHOT1 RIGI RIN1 RING1 RIOK3 RIT1 RIT2 RMND1 RNASEL RND3 RNF10 RNF19A RNF220 RNF44 RNF8 RNGTT RNH1 RNMT RNPS1 ROBO3 ROCK2 ROR2 RPA1 RPA2 RPA3 RPIA RPL15 RPL29 RPL32 RPL34 RPL35 RPL36AL RPL6 RPLP1 RPLP2 RPN1 RPP14 RPP30 RPP40 RPRD2 RPS12 RPS19 RPS21 RPS25 RPS27L RPS3A RPS4X RPS4Y1 RPS5 RPS6 RPS8 RRAGB RRN3 RRP1 RRP1B RRS1 RTN1 RTN2 RTN3 RUVBL1 RWDD2A RWDD3 RXRB RXYLT1 S100A13 S100A4 S100A6 SACM1L SACS SAE1 SAMD14 SAP30L SBNO1 SCAMP3 SCAP SCARB1 SCCPDH SCD SCFD1 SCGB1D2 SCN3A SCNN1D SCP2 SCPEP1 SCYL2 SDC1 SDC3 SDHA SDHB SDHC SDHD SEC23A SEC24A SEC24C SEC61A1 SEC63 SEH1L SELENBP1 SELENOT SEMA4F SENP6 SEPHS1 SERPINA1 SERPINE1 SERTAD3 SETX SF3A2 SF3A3 SF3B5 SFN SFPQ SFRP1 SGCB SGK1 SGPL1 SH2B1 SH2B2 SH2D3A SH3GLB2 SHB SHCBP1 SHFL SIRT1 SIRT4 SIVA1 SKIC2 SKIC8 SKP1 SKP2 SLBP SLC11A1 SLC11A2 SLC12A5 SLC12A6 SLC12A7 SLC12A9 SLC13A3 SLC14A2 SLC15A3 SLC16A2 SLC16A5 SLC20A2 SLC22A5 SLC24A1 SLC25A1 SLC25A13 SLC25A37 SLC25A4 SLC25A6 SLC29A2 SLC2A6 SLC30A1 SLC31A1 SLC35A1 SLC35A2 SLC35B1 SLC35F2 SLC38A1 SLC4A3 SLC52A1 SLC6A8 SLC7A5 SLC7A7 SLC8A2 SLC9A7 SLC9A8 SLCO1C1 SLCO4C1 SLIRP SLK SMARCA4 SMARCC1 SMARCD1 SMARCD2 SMC2 SMC4 SMG1 SMPD1 SMS SMUG1 SNAPC1 SNAPC5 SNRNP40 SNRPA SNRPB2 SNRPD1 SNRPE SNRPF SNW1 SNX1 SNX11 SNX13 SNX17 SNX27 SNX3 SNX6 SNX7 SOAT1 SOCS5 SOCS7 SOD3 SORBS3 SORD SORL1 SOX12 SP1 SP140 SP2 SPAG7 SPATA7 SPDEF SPDL1 SPI1 SPIDR SPOCK2 SPON1 SPON2 SPR SPRED2 SPRY1 SPTLC2 SQLE SQOR SQSTM1 SRCAP SREBF1 SREK1 SREK1IP1 SRI SRM SRP14 SRPRB SRPX SRRT SSBP1 SSBP3 SSH3 SSR1 ST14 ST8SIA3 STAP2 STARD5 STEEP1 STIL STIM1 STIMATE STK38L STMN1 STRN STUB1 STXBP1 SUMO1 SUOX SUPT16H SUPT5H SUPV3L1 SUZ12 SYP SYPL1 SYT5 SZT2 TAB2 TACC3 TACSTD2 TAF10 TAF11 TAS2R16 TATDN2 TBC1D10B TBC1D5 TBCB TBP TCEA1 TCEA2 TCF25 TDG TDRKH TEAD3 TECR TEFM TELO2 TENT4A TERF1 TERF2IP TES TESC TESK1 TFAM TFAP2A TFB2M TFE3 TFF3 TFPI TFPI2 TGFB1I1 TGFBI TGS1 THAP1 THAP11 THG1L TIMELESS TIMM13 TIMM17B TIMM44 TIMM9 TIMP1 TINAGL1 TINF2 TIPIN TIPRL TK1 TKFC TKT TLE1 TLK2 TMCO1 TMCO6 TMED10 TMED9 TMEM106B TMEM106C TMEM109 TMEM11 TMEM115 TMEM140 TMEM147 TMEM158 TMEM160 TMEM204 TMEM33 TMEM35A TMEM50A TMEM94 TMEM97 TMPO TMSB10 TMX1 TNFAIP6 TNFAIP8 TNFRSF11A TNFRSF12A TNFRSF1A TNFRSF21 TNFSF14 TNIP1 TNNI3 TNNI3K TNNT1 TNPO1 TOB2 TOLLIP TOMM20 TOMM34 TOP1 TOP2A TOP3B TOP6BL TOR1AIP1 TP53AIP1 TP53BP2 TPI1 TPM1 TPX2 TRAF6 TRAK2 TRAM2 TRAP1 TRAPPC3 TREM2 TRIAP1 TRIB3 TRIM13 TRIM2 TRIM21 TRIM22 TRIM27 TRIM45 TRIM46 TRIP11 TRIP13 TRMT112 TROAP TRPC1 TRPC4 TRPS1 TRPV2 TSC22D4 TSHZ2 TSKS TSPAN3 TSPAN4 TSPO TSPYL4 TSR1 TTC1 TTC19 TTC31 TTC4 TTF2 TTI2 TTK TTLL1 TUBB TUBB4A TUBB6 TUBG1 TULP3 TUT4 TUT7 TWF2 TWIST1 TXLNA TXN TXNDC15 TXNDC9 TXNL1 TXNRD1 TXNRD3 TYMS TYROBP TZMP1 U2AF1 UAP1 UBA2 UBAP1 UBE2A UBE2C UBE2D4 UBE2K UBE2L6 UBE2S UBE2V2 UBE2W UBE3A UBE3C UBE4B UBP1 UBR5 UFM1 UGDH UMPS UNC119B UNC13A UNC5C UQCR10 UQCRC1 UQCRQ URB2 UROS USF2 USP1 USP16 USP18 USP19 USP2 USP21 USP22 USP27X USP34 UTP20 UTP25 VAPB VAT1 VAV2 VBP1 VCL VCPIP1 VDAC1 VDAC2 VEGFA VEZF1 VGF VGLL4 VIM VPS26A VPS28 VPS41 VPS53 VPS54 VPS8 VPS9D1 VRK1 VSIG10 VWF WARS1 WASHC4 WASHC5 WDR12 WDR33 WDR6 WDR70 WDR76 WFS1 WIPF2 WIPI1 WSB2 WWTR1 XDH XPO1 XRCC5 XYLT1 YARS1 YBX3 YIPF6 YKT6 YME1L1 YPEL1 YPEL5 YRDC YTHDC2 ZBED2 ZBTB40 ZC3H11A ZDHHC6 ZFHX3 ZFP36L1 ZFP36L2 ZKSCAN4 ZMIZ1 ZMIZ2 ZMPSTE24 ZMYND10 ZNF154 ZNF16 ZNF211 ZNF215 ZNF22 ZNF224 ZNF227 ZNF234 ZNF235 ZNF250 ZNF268 ZNF324 ZNF334 ZNF337 ZNF35 ZNF395 ZNF500 ZNF544 ZNF550 ZNF580 ZNF586 ZNF609 ZNF667 ZNF7 ZNF711 ZNF750 ZNF75D ZNF771 ZNF783 ZNF79 ZNF804A ZNHIT3 ZRSR2 ZSCAN32 ZW10 ZWINT ZZEF1
